Paper: PMC9420913
Source: Rummagene, which extracts columns of genes from supplementary tables. Genes are given as human symbols even where the study used another organism, and not in the table's order.

Column: Table3.XLSX-Ark1-Table_S3_Primers_for_qPCR
Caption: Click here for additional data file
Genes (5): BCL11B, GAPDH, LEF1, RELN, SATB2
